Paper: PMC7782093
Source: Rummagene, which extracts columns of genes from supplementary tables. Genes are given as human symbols even where the study used another organism, and not in the table's order.

Column: MOL2-15-126-s007.xlsx-Table_S3-Unnamed_2
Caption: alleles (MF range: 0.1–91.2) were detected in ctDNA by NGS in this study (Table **S3**)  Table S3. Detected mutations by NGS  Click here for additional data file
Genes (9): BRAF CTNNB1 EGFR KRAS NRAS PIK3CA PTEN SMAD4 TP53
